Paper: PMC8914074 (part 2 of 2)
Gene lists read by software from the paper's tables and supplementary files (Rummagene). Names were converted to human gene symbols, whatever the organism studied; row order is not kept.

Column: Table1.XLSX-S6-Unnamed_3
Caption: Click here for additional data file
Genes (642): FAM107A, FBLL1, TC2N, SIRPB1, HRH2, ATXN7, U2AF1, SAPCD1, PADI2, CP, F2R, ZBTB16, PLCB2, EPHB2, WSCD2, CES1, HBA1, GBP5, KRT24, NOS1, SIRPB2, POLR2J3, LCN2, TSTD2, BTK, EGR1, KRT4, PGM2L1, NELL2, CYP1A1, TLR4, RFLNB, GNG2, CR1, TYMP, CTAG2, DGCR6, FMO2, CDON, LST1, ITGAX, GAS7, SYT5, NLGN4Y, SMIM32, HLA-DRA, FGD3, CNTN3, EVI2A, NFE2, SDR9C7, SFRP1, SLC16A14, SLC1A3, LCP2, TREM1, SARDH, GLIPR2, GRIA4, BMP4, PTGS2, BRINP2, CCDC39, WFDC2, RIMBP2, TDRD9, FOSB, ST6GALNAC1, SPI1, PRKAR2B, CD5, MNDA, KLF12, IKZF1, AKAP19, TMSB4Y, PPFIA2, FGR, AMIGO1, HTR3B, NRGN, CPNE4, EDNRB, DBP, CLMP, RPH3AL, OR7D2, POPDC3, EMILIN2, OTULINL, PPP1R3B, TYW1B, CADPS, KDM5D, DDX3Y, SCARA5, MSMB, AKR1C1, NOS2, SLC43A2, TFPI2, MC5R, SLC2A3, HLA-DOA, LSP1, S1PR4, SELL, PTGER4, SEPTIN6, FCGR2A, THNSL2, FLG, DIPK1C, ANKRD36B, RIPOR2, EPSTI1, TUBB2B, SAMD5, IL34, HLA-DQA1, PIGR, STING1, TMEM178B, CSMD2, CCNK, PROK2, CSF1R, CERS4, SAMD3, PCDH7, USP9Y, FAM156B, PEX5L, GMFG, CYP1B1, CEACAM3, CTSH, IGSF6, ATP5ME, ANXA6, GPSM1, BOLA2B, TAGAP, FOXE1, STAC, IRAK3, GPR12, ARHGAP28, TMEM200A, TMPRSS13, IGFBP6, TMPRSS2, PLPP2, LRG1, GULP1, HORMAD1, SMOC2, LONRF3, TEKTIP1, HCK, TENT5B, XKR4, DPYSL3, MPEG1, ZFY, GPSM3, C3, ST8SIA4, PDE1C, KCNE3, NFAM1, HSH2D, TNIK, TLL1, ANKRD20A1, KCNB2, TSPAN12, RGS7BP, TNC, MAP6, MGST1, GALNT14, PROM1, PGLYRP4, CD79A, FER1L6, CMTM2, IFITM1, BOLA2, PCDHB6, HSPA6, ETS1, FAM110B, RAPH1, SOD3, ELFN2, RPS4Y1, MAPK15, SRY, MYO1G, CLUL1, TDRD12, SLC7A2, C19orf81, CORO1A, NOMO3, CCDC88C, CYP4F11, GABRP, BCAT1, STK31, PLEK, PCDHGB5, RASGRP4, GLDC, MLC1, CXCR2, GPR83, ZDHHC2, XAF1, USP2, AOC1, ERN2, PF4, LILRB2, BCL2A1, ADGRE3, WFDC3, FMO1, GBP4, MLXIPL, SLC25A41, MRPL23, CSF3R, CDH13, KIF18B, SLA, EPHA8, PSTPIP1, BCL2L10, FAM3B, RERG, FCN1, KCNK15, SASH3, CDH8, UTY, EIF3CL, LRRK2, CERKL, CLEC4E, TSSK4, NR4A1, CYTH4, DHPS, CD177, RAG1, GLI2, LRRC25, CCNJL, PECAM1, LY6G6C, IL1R2, NLGN1, HBB, TP53I11, CSF2RB, NRN1, GBP2, LGALS7B, HERC5, SERPINE1, HLA-DQB1, COXFA4L3, AQP9, CAVIN2, FRMPD3, SLC9A2, EIF3C, TNNT2, LILRA2, TMEM256, ITGAM, SORCS2, OSCAR, CARD11, TMPPE, PER1, CPE, IFI27L2, PTN, BIN2, PCDHA12, CD300A, TYROBP, VWC2, EPHA5, MX2, F13A1, NPIPB2, APOBEC3B, CNTNAP3C, PAX8, APOBR, PDLIM4, KRT15, DTX4, OSR2, PTPRZ1, ALOX5, TEX101, GIMAP7, TNFRSF10C, KIF26B, FMOD, SECTM1, FGL2, TLL2, MUC5AC, CYP2F1, RAC2, FAM156A, LMOD1, LCP1, MRPL12, KIAA0319, LDLRAD4, KLRD1, CD93, UBE4A, PARVG, RASAL3, SHISAL1, KLHDC7A, POMK, PLEKHG4B, MUC1, MYOC, PRF1, P2RY13, TBC1D10C, CXCR1, SLCO2A1, PPM1H, ZAP70, DEFB1, GZMB, SAA1, C11orf21, PLA2G2A, CA8, KRT6C, CPT1C, SLC47A2, RARRES1, OLFML2A, IDS, FABP2, PLTP, TMPRSS15, GSTM1, ACKR3, IVL, PPBP, RGS18, CNR1, NWD2, ZNF423, ZNF208, CRYBG3, ABCA13, IL36G, KRT13, CIART, EIF1AY, VNN2, FCGR3B, NTNG2, GUCA1A, EGR2, VCAN, CHST2, CYP2W1, AMH, PNMA8A, SAA2, S100A9, ERAP2, FPR1, SMIM22, SYCE1L, C1QL3, COL8A1, SLC16A4, NCF1, SPATA46, MX1, ADAM19, PTPRC, ARHGAP9, NPR3, MFNG, LMTK1, GAD1, PCDHAC1, PSCA, ENPP2, NLRP6, GALNT6, DGAT2, SERPINB11, LIMD2, P2RY8, HEPHL1, IGF2BP2, TBC1D3E, CEACAM7, JUN, BARX2, KHDRBS3, AIF1, SEC24C, RELL1, GPC3, MME, MARCO, CYP4F12, ENDOU, GATM, OASL, CDA, KCNJ2, LGALS7, CX3CR1, KCTD12, NUAK1, NTSR1, CXCL8, SLC11A1, AQP5, ANPEP, ADAMTSL2, HSFX1, CST7, PIK3AP1, LORICRIN, FOXA1, ITGB2, KRT7, KLHL11, GPR143, SOX9, MMP9, FFAR2, PCDHGC3, HBA2, MT-ND4L, ALOX5AP, FBN1, GNLY, HSD17B11, WIPF1, MGAT5B, CHAT, LOC102724594, SLC35G2, MYO1F, LAPTM5, EGLN3, AZGP1, ADAM23, NNAT, NCMAP, OPRPN, SELPLG, PREX1, ARL6IP4, PTPRM, ZNF469, EPHA7, ALPL, RASSF2, PRDM8, CDC42EP5, PADI4, SERPINB2, NUTM2F, MUC4, FPR2, CREB5, DNAH10, DSCAM, SEMA3E, GRID1, S100A2, HLA-DMB, SRGN, ATP2A3, ZNF770, IFITM2, CLEC12A, TNS1, CAMK2B, GNG4, STXBP5L, G0S2, MED12L, NKG7, SFMBT2, HPGD, DACT2, DDX43, LIX1, DOCK2, FOS, CCN2, KRT16, SMIM11, ABCC4, ERC2, ASTN1, PWP2, ITGAL, MECOM, ROPN1B, PDE4C, DHRS9, SERPINA5, JAML, LOX, TMEM71, CD38, GSTM3, TGM5, DPP6, CD52, SLC44A5, ADGRG6, COL9A2, ROR2, THEMIS2, LILRB3, SERPINA1, RTN4RL1, FCER1G, CEACAM5, GSTT2, VTCN1, TMEM191B, BMP3, FZD10, MS4A6A, XKR9, IFI44, KLF2, CYFIP2, TNFRSF1B, XRRA1, ZBP1, IL10RA, PIK3R5, PLCL1, FAM163A, CASR, TENM1, SLIT2, LTB, GIMAP4, CD37, MMP23B, S100A8, MKRN3, NPNT, DLG5, IRAG2, CRYZL2P-SEC16B, TLR8, CLIC6, DPEP2, ADGRE5, STEAP4, SLC6A14, RUNX3, TBXAS1, SLC40A1, ADGRG3, SLC34A2, TRIM74, POU5F1, P4HA3, RGS2, SPRR2A, CYBB, TNNT1, MMP25, CRISPLD2, A2ML1, NR1D1, AOAH, EVI2B, TPPP3, ICAM3, SOCS3, C1QTNF4, PCDHA13, KCNMB4, GALNT4, HLA-DPA1, CDH15, FCGR3A, CCR1, IFI44L, LILRA6, C16orf54, CEACAM6, TMEM191C, KRT17, LRP1B, CYTIP, PCDHB8, CD53, LCK, FMO3, PHOSPHO1, SIK1, HK3, IFI6, HLA-F, COL25A1, RGS6, TMC4, CLCN4, FLI1, CXCR4, MEFV, OTOGL, CRYBB2, IL7R, S100A12, MPDZ, SPP1, LYZ

Column: Table1.XLSX-S8-Alternative_splicing_events_from_corneal_epithelial_samples_and_peripheral_blood_samples_of_KTCN_patients
Caption: Click here for additional data file
Genes (99): RAB3GAP1, ACACA, SLC12A6, TMEM179, GLB1, CYP11B2, ATP5F1D, TLE5, PARD3, GPKOW, FGFR3, FBXL13, SH3YL1, ADAMTS3, OSBP2, TCTN3, ZKSCAN1, SET, RDH5, ZDHHC12, CDK11A, NRDC, KRT82, DST, OAZ1, ANKHD1-EIF4EBP3, TMBIM6, RGPD8, SMU1, NDUFA11, PPP2R5C, ANKHD1, UNC13B, CORIN, TOP1MT, RERE, PKMYT1, TFRC, CACNA1C, ATR, AP2A1, FAM227A, CTC1, POLRMT, ZKSCAN3, CDC42EP5, URGCP, CIRBP, CRYGN, MGAT1, ANKFY1, EZH1, MDFIC, LIG1, URGCP-MRPS24, QTRT1, C2CD3, CEP128, RBL1, NPIPB4, ILF3, MLH1, KCNA2, WDR89, AP3B1, ATP2C2, NOMO3, ELMOD3, ZNF776, HDGFL2, PALM2AKAP2, MYL5, BLMH, AP2A2, RABGAP1L, VPS13B, SLC22A24, TNXB, HIRA, PIEZO1, RNF126, AQP3, UBE2D4, CLIC6, CARS1, CRTAC1, GLRX3, COL4A1, CHM, PDXK, NAALADL1, DIPK1A, SYT14, COL6A5, KCTD10, AK3, MPZL3, HNRNPM, PSMD13

Column: Table1.XLSX-S8-Unnamed_12
Caption: Click here for additional data file
Genes (48): UBXN11, DUS4L, ZNF7, NT5DC2, ASCC2, RBM4B, TEPSIN, RXRB, ENDOV, HECTD3, TATDN1, PRPSAP2, JMJD7-PLA2G4B, NSRP1, FANCL, SMUG1, GBP3, P3H1, NEIL1, CHLSN, TMEM91, FCHSD2, U2AF1, IL1RAP, DIS3L2, SCEL, IFI27, OGFOD2, MROH8, CD72, AGAP4, GSDMB, SLC33A1, KMT5C, SH3YL1, CPAMD8, ABCB8, STOML1, MPC1, TTC21A, OGG1, DST, MRPS28, PRODH, PAM, MIER1, ZNF691, DMKN

Column: Table1.XLSX-S8-Unnamed_33
Caption: Click here for additional data file
Genes (782): SGSM2, ACIN1, MMP24, YIPF3, CIRBP, EIF4A1, ITPR1, HSPA8, CD37, ARRB2, DBI, STK16, APH1A, STX2, FCHSD1, PSMB4, VPS4A, TAPBP, RREB1, AIF1, RSAD2, RASGRP4, GALE, ATP5MK, RALGPS2, REPS2, CHD1, EPB41, PRKAR1A, VTI1A, FCGR2B, PIGF, BEX4, EIF3E, DAPK1, SVIL, HLA-F, SIGIRR, MOAP1, TUT7, B2M, CARD14, ABCC5, RPS11, LIMD2, PHB2, ENTPD1, XKR8, ZYX, PHETA1, APOBEC3B, TCP11L2, ST3GAL1, CTSS, DAPK2, LILRA6, LCP1, ATP6V0D1, SLFN12L, BAZ2A, SP3, PITPNM1, TAB2, DDX5, SNX19, TMEM205, NADSYN1, LRRK2, BST1, PXK, TMEM131L, GK, CCDC159, VAV3, CCR7, PBXIP1, SGSM3, ARHGAP9, ERAP2, TXNL1, EBPL, TRAFD1, LAMA5, CASP2, NSFL1C, SDF2, SDHAF2, HLA-DMB, RESF1, EWSR1, ZNF655, AP1B1, SLC25A3, INTS9, PAXBP1, TMBIM6, MPZL1, SHKBP1, RXRA, HNRNPA2B1, TSPAN16, NAA38, BEST1, VPS13B, SLC22A4, CDH23, RETREG2, PLAGL1, PTPRC, IFI44, FTH1, MTG2, ISOC2, DERL3, BTN3A2, INIP, MANBA, STK38, ZMYM6, CCDC18, GPS2, UBE4B, FYN, PCGF5, RPAP3, S1PR1, CCND3, RCBTB2, SMG7, MCL1, TMEM176B, MEF2D, LPAR2, TYMP, MAN1B1, KLC1, CCNDBP1, EIF1, STAT6, SLC2A8, ACO2, TMEM143, TUBGCP6, PDE6B, RBM39, SIPA1L1, TCL1A, ARAP3, USP54, MEGF6, POFUT2, ORC3, DOCK2, ATXN1L, ABTB3, JMJD1C, DMXL1, RPTOR, GSDMD, PGM2, LILRA1, SIRPB1, HP, ITSN2, ARL6IP4, ADGRG5, ASXL1, CHST15, CALHM6, MRPS18C, ANKHD1, SEC14L1, SLC26A8, SELENOT, CLEC12A, PARL, MED16, FRG1, MYO5A, PKN1, JAML, KCNJ15, CNDP2, CCT4, IL32, ADAM10, ZNF846, METTL2B, IL1RN, FES, PDSS2, PDLIM7, YJU2B, ANTXR2, ST3GAL4, TXNIP, XPO1, NPIPA7, ULK4, EPC2, PHYKPL, NFKBID, OS9, FAM91A1, ST20-MTHFS, ADHFE1, NSMF, PCED1B, PLB1, NBPF14, EEF2KMT, EHBP1L1, SELL, C2CD5, PHF1, OSGEP, TMC6, SLC67A2, RAN, TUBA1A, TRAPPC8, ALDOA, ATP2A3, SLC25A37, THUMPD1, FLII, CXCR2, EED, TWF2, HRH2, PPP2R5A, COX19, HLA-E, TCIRG1, ANXA3, ZNF12, KLHL28, SLC25A14, RSPH9, EDEM2, TLDC2, OAS1, RAB18, MIB2, RCN3, DYSF, HERC6, SLC44A2, SULT1B1, NCF1, URGCP-MRPS24, AP2B1, RUBCNL, UTP18, CEP250, ARHGAP15, PMF1-BGLAP, ZFX, AHNAK, AGO2, HNRNPL, MTCH1, SLC9A7, GPHRB, NDUFB8, BOD1L1, CDK2AP1, FKBP5, IL13RA1, MS4A6A, EIF5A, SAE1, ZNF770, NUB1, DAPP1, ETNK1, MIEN1, DVL2, GCA, UBOX5, ELOVL5, ZFYVE28, CLASRP, FNDC3B, LPP, SAMHD1, FCMR, IRAG2, DDX60L, TOP6BL, CYTH1, PAGR1, SLC23A3, EIF3G, QRSL1, EPSTI1, MAP7D1, TBC1D22A, DNMT1, LAMTOR3, TCHP, ABRAXAS1, SMARCA4, CD47, GABARAP, TANGO2, STXBP2, TUBA1C, UBA2, TREM1, TMUB1, GPCPD1, FBXL3, EIF3C, RCOR3, SEMA4D, MINK1, SEMA6C, PYGL, NLRP6, OAS2, TBC1D31, NUMB, FSTL3, SOD2, CLDND1, ALPK1, FAU, HYPK, TSSC4, CPNE1, ZNF821, HSD17B7, NPIPB5, RNF144B, FCRL3, SPECC1L, CXCL8, ARHGEF40, PARP9, PNPLA2, PSAP, MAP1LC3A, P2RY13, SRRM2, VAMP2, EEF1A1, SLC29A3, HPR, KATNBL1, KLHL7, MTRR, MMS19, PLAAT2, ANXA4, ASNSD1, ACO1, LARP1, NDRG2, HSCB, JUND, FMNL1, MDFIC, ADIPOR1, ABHD2, ITPA, ZSWIM8, UGCG, MOV10, PRKCD, CLEC7A, ACER3, FLI1, UBXN2B, ZNF638, CERK, ABCA7, RIPOR2, FUBP1, PPP1R37, ABHD16A, CDC42SE1, SORL1, MGAT4A, KCNAB3, ZNF44, WDR90, RNASET2, HCLS1, SRSF5, ALYREF, SPOCK2, ATOX1, RARA, CHMP2A, PNISR, CHI3L1, STAU1, DYNLRB1, RPS9, MXD3, NIN, PPP1R12C, RBM8A, CCL4L2, MMP24OS, RPL37, XPNPEP1, DENND10, PTGS2, INTS10, POLR2J3, ILKAP, TNFRSF10C, ZFC3H1, PSIP1, PHF20, CCNH, TNRC6C, SPI1, SLC35E2B, KDM4B, CORO1A, GBP4, VDAC2, TANK, RIC3, ANKRD13D, OPA1, ANKZF1, IL18BP, GBP2, LRRC61, IFITM2, DENND3, KMT2E, INKA2, GBP5, ADGRE1, SETD5, PLEKHG3, NKTR, ARHGAP26, PVALB, SH3YL1, TRAPPC10, COQ6, ARPC1A, DOCK8, KIDINS220, TAOK2, FPR1, BRD2, SLC75A1, IRAK4, TFDP1, KY, CFLAR, CAPN1, ADCY7, NCOA1, PRPF18, DRC2, PRRC2B, ATG16L2, MUTYH, STX11, WLS, NACA, MXD1, ITGA5, FCGRT, TRIB2, TRIM5, THEM4, BRMS1, MATCAP1, PGGHG, AP1G2, PLGLB2, MAF1, NPIPA8, IRF7, NLRC5, WDTC1, GIT2, GTF2B, HERC4, LILRB1, ALDH3A2, ABCA2, WBP2, MX1, APBB3, NSA2, IFT172, FBXL16, BMP2K, SLC25A19, SCML4, PDZD11, MYD88, TRIM22, TPP2, COL18A1, ADGRE2, TOMM20, KLHL2, RPA3, PIP4P2, UBE2T, DGLUCY, ICAM2, CDC26, GFM1, SON, PISD, DFFB, VPS28, NELFCD, PIK3CD, IDS, PIP5K1A, CASP4, STAG3, EPC1, CDC37, SAYSD1, ZNF684, UNC45A, HOOK2, CABP7, CROCC, CWF19L2, NDE1, CCT8, NF2, VASP, IVD, MRPL10, UNC13D, TALDO1, HNRNPK, RNF24, IL3RA, ASCC2, CSF2RA, TRAF5, LIMS1, IGF2R, IKBKG, CPPED1, ARSG, GGT1, NUBP1, POLRMT, MYO1F, KSR1, MTLN, RGS18, FCGR3A, ZFP36L1, MACF1, ZNF691, ATAD2B, SLC8A1, ELF4, PARP6, YPEL5, SAFB, SCAF11, FRMD3, LYST, NPIPA5, DDX39A, CACNA2D3, UNK, NAMPT, WARS1, HSBP1, CSF2RB, RELA, MVB12A, DGKZ, ADGRE3, RASAL3, ALG13, ITGA6, SLC2A3, POLB, RIF1, PMF1, APOL1, ITGB2, TKT, ITGAM, CCR1, PTP4A3, TRAPPC14, DNHD1, MX2, TAF1D, TMED5, PHF8, SEC31B, APOL6, CCDC88C, PIGL, PHC3, LAT, NLRP12, MAP3K8, MPZL3, ITGAX, CCDC24, AKT1, ZNF649, COX17, MYLK, LILRB3, STRN4, CD300A, FGL2, CLEC4E, TRA2B, WDR59, ARID1A, USP34, DDX17, CXXC1, BAZ2B, KCNN4, LPIN2, RAB24, LUC7L3, FCGR2A, SLC7A6, FAM174C, SLC39A7, SLC6A9, SGK1, CARM1, SMURF2, GRK2, BIN1, BCLAF1, GNB2, PAX5, MTIF3, TMCO4, RPL7L1, CSF3R, HNMT, USF2, ADK, EIF4A2, PCSK7, SLF1, CTSC, HLA-C, RANGAP1, TUBB4B, RNF166, HDAC1, PIGB, PCM1, ARAP2, XYLT1, SCLT1, PBX2, TBC1D20, SP140, NCOA2, NAGK, ZDHHC18, ARHGEF1, ARHGDIA, RPS6KA1, GLUL, SLC8B1, PLEC, SKP1, TAF1C, RPL41, GNAI2, RXRB, STUB1, GEMIN7, DPP8, LRWD1, JAK3, PTPRE, CARS2, PROK2, IFRD1, ZNG1B, LMTK1, HLA-DMA, LUC7L, R3HDM2, KDM6B, INPP5F, LAMP2, LPCAT2, TNFRSF1A, HMBOX1, VCAN, PFKL, PRR29, GMPR, RPS6KA2, HLA-A, TLR9, NQO2, MMAB, ILF3, CEPT1, ARPC1B, TBXA2R, FAM219B, HLA-B, UBXN11, TREML2, PARP8, DMXL2, RSRP1, CD300LD, DOP1A, FRAT1, KPNB1, FCGR2C, BET1L, DHRS12, MBNL1, SDR39U1, BUB3, MCM5, MKNK2, GOLGA4, COL9A2, RPL12, DUSP1, PTPN22, SRRD, TBC1D1, NAIP, CERT1, IL7R, DICER1, OAZ1, NCF4, DIAPH2, LILRA2, SLC35E4, CNOT3, CELF1, APOBR, PSME3IP1, PILRB, OGFRL1, CCHCR1, ZBTB18, TLK1, ACTG1, KLF6, RNF181, OBSCN, ITPKB, DBNL, NDUFS2, HPCAL1, SH3BP5, RHOT1, CPNE2, PLEKHO2, HNRNPH3, NRG1, RELL2, QTGAL, MSL1, STK11, C2orf92

Column: Table1.XLSX-S8-Unnamed_44
Caption: Click here for additional data file
Genes (161): CNDP2, CARMIL3, MX2, FIG4, ADGRE2, RAP1B, PQBP1, MEMO1, SLC2A8, PAM, IFRD1, ZNF23, CCDC57, CCDC24, CCDC17, NRBP2, BACC1, GSKIP, CCNH, TMEM176A, CIMAP1B, C2orf92, YAF2, ZNF317, SP140, RAP1A, TTC31, MMAB, ZNF133, IP6K2, ZNF185, FAM3A, LIMS1, LTK, EED, LRRC46, SLC29A2, PHYKPL, TSPOAP1, MATCAP1, NOD2, WDR20, DNHD1, NUP153, ZNF680, MFF, PIKFYVE, GBA1, RAPGEF1, GPR141, APOBEC3D, FCGRT, ZCCHC8, PTGES3, KLHDC8B, LPP, PRUNE1, TRMT2B, BSDC1, CREM, GEMIN2, LRBA, OBSCN, PMF1, ZNF561, TCF25, CEP164, DPY30, ARHGAP9, SLC25A45, ITGAL, RGS3, C21orf58, SLC9A7, PYM1, DGLUCY, IRAK4, WASHC2A, TNIK, MUS81, NKTR, TIGD7, NPL, HEATR6, ATP11A, ATP13A2, ZNF559-ZNF177, ARMC8, FCGR3A, METTL26, TMEM116, C2, SEMA6C, SMARCA4, BMAL1, TTLL3, PRMT5, HERPUD2, KDM1A, MAN2A2, SPOP, DTYMK, TAF1D, ZNF691, HGD, RUBCNL, TMEM94, BMP1, PDZD11, MICALL2, IKBKB, PSTPIP1, CACNA2D2, MFSD8, LAMP2, GPS2, NMB, LARP7, BOD1L1, SNRPN, TRIM69, TANGO2, DPH1, AMBRA1, TPP2, PARP9, QKI, NME6, TP53I11, FCRL3, PLXNB1, PIGF, HLA-A, SMYD2, DDX24, BRD8, ZDHHC24, NUB1, DPM1, CALM2, ZNF550, PKM, SLC38A6, IFI16, RPL9, XKR8, NSMCE2, GSDMD, CASP5, ZNF516, MXRA8, POLD1, UBE2T, GATAD2A, WASHC1, LARGE2, PPIE, ASXL1, ANO9, EBPL, RNFT1

Column: Table1.XLSX-S8-Unnamed_45
Caption: Click here for additional data file
Genes (166): SNRPN, TMEM176A, ZNF23, TCF25, MFF, TANGO2, RUBCNL, CACNA2D2, KDM1A, CCDC57, PDZD11, PAM, RAP1A, TMEM94, RGS3, TTC31, CCL4L2, CEP164, PTGES3, APOBEC3D, ZNF185, SMYD2, PHYKPL, TRIM69, NOD2, GSKIP, PRUNE1, PRMT5, PKM, GATAD2A, FIG4, ZCCHC8, ASXL1, ZNF33B, KLRC4-KLRK1, PLXNB1, NUB1, ANO9, SLC25A45, MMAB, EED, DNHD1, PMF1, ZNF559-ZNF177, ARHGAP9, LPP, IFI16, MEMO1, AMBRA1, CCNH, SMARCA4, HERPUD2, HGD, SLC38A6, ARMC8, MEF2B, EBPL, RNFT1, LIMS1, ADGRE2, HEATR6, LAMP2, CCDC24, PPIE, CIMAP1B, IP6K2, UBE2T, CELF6, BOD1L1, MAN2A2, TTLL3, FCGR3A, BSDC1, DPY30, DTYMK, C2orf92, TNIK, PYM1, TP53I11, RAPGEF1, SLC9A7, ZNF691, NRBP2, METTL26, DPM1, PARP9, PQBP1, PIKFYVE, NUP153, LARP7, BACC1, GBA1, TSPOAP1, BMP1, RAP1B, SLC29A2, TAF1D, SPOP, CCDC17, RBM8A, WDR20, LARGE2, TIGD7, ZNF561, SP140, TPP2, ZNF680, BMAL1, PSTPIP1, ZNF133, CALM2, ATP13A2, ZDHHC24, NME6, GPR141, GPS2, FCRL3, DPH1, POLD1, IKBKB, LRBA, MUS81, SEMA6C, XKR8, POLR2J3, TRMT2B, C21orf58, CREM, GEMIN2, SLC2A8, ZNF550, NKTR, NSMCE2, HLA-A, LTK, ZNF516, ATP11A, MX2, IFRD1, C2, RPL9, CARMIL3, ZNF317, NMB, NPL, ITGAL, TMEM116, MXRA8, GSDMD, DGLUCY, DDX24, OBSCN, BRD8, CASP5, FCGRT, CNDP2, KLHDC8B, PIGF, MATCAP1, MFSD8, QKI, YAF2, LRRC46, FAM3A, MICALL2, IRAK4

Column: Table1.XLSX-S9-Unnamed_8
Caption: Click here for additional data file
Genes (38): PCSK1, PPIP5K2, WNT10A, ANXA1, HGF, FOXO1, ADAMTS8, APEX1, PNPLA2, SLC4A11, TGFBI, TSC1, GSN, ANAPC1, PROB1, MMP9, IL17B, SPARC, FLG, IMMP2L, ZNF469, COL4A4, VSX1, ELOC, LOX, SKP1, ADAMTS17, MPDZ, CDK10, COL5A1, TIMP3, TUBA3D, ABCA6, GALNT14, COL6A1, FNDC3B, COL8A1, CSNK1E
